Paper: PMC6657399
Source: Rummagene, which extracts columns of genes from supplementary tables. Genes are given as human symbols even where the study used another organism, and not in the table's order.

Column: fgene-10-00674.nxml--Candidate_genes
Caption: putative selected genomic regions distributed across eight chromosomes containing 28 genes were identified ( **Table 1**)  Genomic regions identified as candidate selective sweeps. The maximum statistics for Z-transformed F ST and Z-transformed H P ratio (H P13/H P14) in each regionMTMR9, LOC105608545, LOC101118164NCOA1INPP4AHoxA13, LOC105606592, HoxA11, HoxA10, HoxA9, LOC105606599, HoxA3, HoxA5, HoxA4TRIM24BBOF1, ALDH6A1, LIN52, VSX2, ABCD4, VRTN, SYNDIG1L, NPC2TSHRCEP162ITFG1LOC106991703LOC105603333
Genes (6): CEP162 INPP4A ITFG1 NCOA1 TRIM24 TSHR

Column: Table_1.xlsx-Supplementary_Table_S6-Unnamed_4
Caption: similar ages in T13L6 versus T14L6 samples (a total of 12 fetuses were selected; **Supplementary Table S1**)  Click here for additional data file
Genes (14): ABCD4 ALDH6A1 BBOF1 CEP162 HOXA10 HOXA9 INPP4A ITFG1 MTMR9 NPC2 SYNDIG1L TRIM24 TSHR VRTN
